Gene lists read by software from the paper's tables and supplementary files (Rummagene). Names were converted to human gene symbols, whatever the organism studied; row order is not kept.

Genes (8): UGT1A1 EGFR CYP3A4 UGT1A9 TPMT UGT1A7 ERBB2 CYP2C19
Column: CAM4-15-e72435-s001.docx-0-Gene

Genes (16): ALDH2 BRCA2 BRCA1 SULT1A1 CYP1B1 NAT1 TP53 GSTT1 CYP3A5 ADH1B GSTA1 CYP1A1 NAT2 GSTP1 GSTM3 GSTM1
Column: CAM4-15-e72435-s001.docx-1-Gene

Paper: PMC13720228
